Paper: PMC8261504 (part 92 of 183)
Source: Rummagene, which extracts columns of genes from supplementary tables. Genes are given as human symbols even where the study used another organism, and not in the table's order.

Column: ADVS-8-2101458-s006.xlsx-S_Table_8_1_TCGA-Unnamed_49
Caption: Supporting Table 8.1  Click here for additional data file
Genes (2153): A2M, ABAT, ABCA8, ABCB9, ABCD4, ABCE1, ABCG1, ABCG2, ABL1, ABR, ACACB, ACKR1, ACO2, ACOT7, ACOX1, ACSL1, ACSL3, ACTA2, ACTB, ACTG1, ACTG2, ACTN1, ACVR1, ADA, ADAM12, ADAM15, ADAM17, ADAMTS2, ADAMTS3, ADAMTS6, ADAT1, ADCK2, ADCY6, ADCY7, ADCYAP1, ADH1C, ADI1, ADO, ADORA1, ADORA2A, ADRA2A, ADSS1, AEN, AFG2B, AFTPH, AGO2, AGT, AK2, AK3, AK4, AKAP1, AKAP11, AKAP13, AKAP8L, AKR1B1, AKR1B10, AKR1C2, AKT2, AKT3, ALAS1, ALCAM, ALDH1A1, ALDH2, ALDH3A1, ALDH5A1, ALDH6A1, ALDH7A1, ALG10, ALG2, ALG6, ALOX15, AMD1, AMZ2, ANAPC1, ANAPC2, ANAPC7, ANK3, ANKRD1, ANKRD13D, ANP32A, ANP32E, ANXA4, AP1G1, AP2A2, AP2B1, AP2M1, AP3B1, APAF1, APBA2, APBB1IP, APBB2, APEX1, APLP2, APMAP, APOC1, APOL4, APRT, AQP3, AR, ARAP3, ARG1, ARGLU1, ARHGAP11A, ARHGAP35, ARHGAP6, ARHGEF10, ARHGEF17, ARHGEF19, ARHGEF2, ARID3C, ARL14, ARMH4, ARPC3, ARPC5, ARSD, ARSL, ARX, ASAH1, ASAP2, ASCL2, ASF1A, ASGR1, ASH2L, ASTN2, ATAD2, ATAD2B, ATE1, ATF1, ATF2, ATF3, ATG13, ATG2A, ATG3, ATIC, ATP11A, ATP12A, ATP1A2, ATP1B1, ATP2A3, ATP2B2, ATP2B4, ATP2C2, ATP4B, ATP5F1C, ATP5PB, ATP5PD, ATP6V1G2, ATP7A, ATR, ATRIP, ATXN7L1, ATXN7L3B, AURKA, AURKB, AVEN, AXIN2, AZGP1, AZIN1, B3GAT1, B4GALNT1, B4GALT2, B4GALT6, BACH1, BAD, BAG4, BAGE, BANF1, BASP1, BATF, BBIP1, BCAM, BCAN, BCAR1, BCAS1, BCAS2, BCHE, BCKDHB, BCL2, BCL2A1, BCL2L1, BCL3, BCL6, BCOR, BCR, BDNF, BECN1, BID, BIN1, BIRC3, BIRC5, BLMH, BLVRA, BMERB1, BMP1, BMP10, BMP5, BNC2, BNIP3, BNIP3L, BPHL, BRCA1, BRD2, BRIP1, BTC, BTF3, BTG1, BTG2, BTK, BTN1A1, BTN3A3, BTRC, BUB1, BUB1B, BYSL, BZW2, C11orf21, C11orf68, C12orf57, C16orf90, C1GALT1, C1QA, C1QB, C1orf53, C1orf54, C3, C6orf118, C6orf62, C6orf89, C8A, C8B, C9orf43, CA12, CA2, CA6, CACNA1D, CACNA1F, CAD, CADM1, CADM2, CALD1, CALM2, CALM3, CALML5, CALR, CAMK2B, CAMK2N1, CAMP, CANX, CAP2, CAPG, CAPN3, CAPN5, CAPRIN2, CARD11, CARF, CARS2, CASP14, CASP2, CASP3, CASP8AP2, CASR, CAST, CAT, CAV1, CAVIN1, CAVIN2, CAVIN3, CBL, CBR1, CBX1, CBX4, CCDC149, CCDC74B, CCL1, CCL17, CCL2, CCL20, CCL3, CCL7, CCN1, CCN2, CCN5, CCNA2, CCNB1, CCNB2, CCNC, CCND2, CCND3, CCNE1, CCNE2, CCNG1, CCNH, CCNK, CCNL1, CCR2, CCR3, CCR6, CCR9, CCT2, CCT4, CCT6B, CD151, CD160, CD19, CD1E, CD22, CD2AP, CD34, CD37, CD3E, CD44, CD68, CD74, CD80, CD83, CD84, CD8B, CDC25A, CDC34, CDC40, CDC42BPA, CDC42EP2, CDC42SE2, CDC50B, CDC6, CDC7, CDCA3, CDCA7, CDCA8, CDH13, CDH2, CDK1, CDK16, CDK4, CDK6, CDK8, CDKN1C, CDKN2AIP, CDKN2C, CDKN2D, CDKN3, CDV3, CDX4, CEACAM8, CEBPB, CEBPD, CEBPZ, CENPA, CENPC, CENPF, CENPI, CERS3, CES1, CFH, CFLAR, CGGBP1, CGRRF1, CHAF1A, CHCHD7, CHEK1, CHEK2, CHFR, CHIA, CHKB, CHL1, CHODL, CHPT1, CHRM1, CISH, CKS2, CLCN1, CLDN17, CLDN7, CLEC12A, CLEC3B, CLEC4A, CLGN, CLIC2, CLOCK, CLPTM1L, CLPX, CLTB, CLU, CMPK2, CNN3, CNNM2, CNR2, CNTN2, COCH, COG4, COL11A1, COL13A1, COL14A1, COL18A1, COL19A1, COL1A1, COL1A2, COL20A1, COL22A1, COL23A1, COL3A1, COL4A2, COL4A3, COL4A6, COL6A1, COL6A2, COL7A1, COL8A2, COL9A2, COPS5, COPS6, COPZ1, COPZ2, CORO1B, COX6B1, COXFA4L3, CPE, CPEB1, CPN2, CPNE1, CPS1, CPSF2, CPSF6, CR1, CR2, CREB1, CREB3L2, CREBL2, CRIP2, CRLF1, CRLF3, CRTC3, CSDE1, CSF2RB, CSGALNACT1, CSGALNACT2, CSNK2A1, CSRP2, CST7, CSTB, CTBP1, CTDP1, CTDSP2, CTDSPL, CTF1, CTNNA2, CTSB, CTSE, CTSG, CTSZ, CTU2, CUL1, CUL3, CWC25, CX3CR1, CXCL1, CXCL10, CXCL12, CXCL14, CXCL17, CXCL2, CXCL3, CXCL5, CXCL8, CXCR4, CYB5A, CYB5R2, CYBRD1, CYCS, CYFIP1, CYP11B2, CYP1A1, CYP27A1, CYP27B1, CYP2B6, CYP2C19, CYP2E1, CYP2J2, CYP3A4, CYP4F12, CYTH1, CYTH2, DAB2, DACT1, DAG1, DAP3, DAPP1, DARS1, DAXX, DBF4, DCAF10, DCAF7, DCAF8, DCHS1, DCLRE1C, DCP2, DCT, DCTN4, DCTN6, DDIAS, DDR2, DDT, DDX10, DDX17, DDX21, DDX39A, DDX3X, DDX4, DDX41, DECR2, DEFA1, DEFB107B, DEFB136, DEGS1, DEK, DENND2C, DENND2D, DENND5A, DFFA, DGAT1, DGAT2, DGKE, DHCR24, DHDDS, DHRS3, DHRS7C, DHTKD1, DHX15, DHX38, DHX9, DIAPH3, DIO2, DISP1, DKC1, DLD, DLG2, DLG5, DLL1, DMD, DMRT2, DMRTA2, DNA2, DNAJA1, DNAJB9, DNAJC3, DNAJC5, DNASE1, DNASE1L2, DNM1, DNMT3L, DNTT, DOCK2, DOCK4, DOCK9, DOK3, DOK6, DPEP3, DPF2, DPM3, DPY19L1, DRAP1, DRD2, DSC2, DSCAML1, DSE, DST, DTL, DTX3L, DTYMK, DUSP5, DUSP6, DUSP8, DYNAP, DYNC2LI1, DYRK3, E2F2, E2F3, E2F4, ECM1, ECSIT, EDC4, EDN1, EDN2, EFEMP1, EFEMP2, EFHD2, EFNA3, EFNB1, EFNB2, EGF, EGFL7, EGR1, EHD4, EIF2AK2, EIF3E, EIF4A1, EIF4B, ELAVL3, ELAVL4, ELF4, ELK3, ELL2, ELMO2, ELOVL1, EMP1, EMP3, ENG, ENKD1, ENO2, ENO3, ENPP1, ENPP2, EOGT, EPAS1, EPB41L1, EPB42, EPCAM, EPHA1, EPHA10, EPHB6, EPHX2, EPOP, EPYC, ERCC3, ERCC6, ERFE, ERLIN2, ERVW-1, ESM1, ESPL1, ESPN, ESR1, ESRP1, ESRRA, ETHE1, ETNK2, ETS2, ETV1, EVI5, EXOC3L1, EXOC5, EXOSC2, EXOSC4, EXOSC6, EXT1, EXTL2, EXTL3, EYA1, EYS, EZR, F13A1, F2, F7, FAAH, FABP4, FABP5, FADD, FAM110A, FAM149A, FAM167A, FAM185A, FAM20A, FAM216A, FAM50B, FANCI, FAR1, FARP1, FAS, FASN, FASTK, FASTKD4, FAXDC2, FBLN1, FBN2, FBP2, FBXO21, FBXO32, FBXW10, FBXW4, FBXW7, FCER2, FCMR, FCN2, FDXR, FEN1, FERMT1, FFAR2, FGD4, FGF12, FGF13, FGF18, FGF22, FGF23, FGF8, FGFR2, FGFR3, FGFR4, FHOD3, FIBP, FIGNL1, FLOT1, FMO1, FMO5, FN1, FNDC3A, FNIP1, FOLH1, FOLR1, FOS, FOSL1, FOSL2, FOXA3, FOXF1, FOXF2, FOXK2, FOXO4, FOXP1, FOXP2, FOXS1, FPR1, FRMD4A, FRY, FSHB, FST, FTO, FUT1, FXN, FXR1, FXYD3, FXYD5, FXYD6, FYB1, FYN, FZD2, FZD6, G0S2, G6PC3, GABRB2, GADD45A, GADD45B, GADD45G, GADD45GIP1, GAL, GALK2, GALNS, GALNT18, GALNT7, GALR2, GAPDH, GAPDHS, GART, GAS1, GAS2, GAS2L2, GAS2L3, GATA1, GATA2, GATA3, GATM, GBP3, GCGR, GDE1, GDF15, GDF5, GDI2, GDNF, GEM, GET4, GFRA3, GGH, GGTA1, GIGYF2, GIT1, GJB2, GK, GKAP1, GLCE, GLIPR1, GLS, GLT8D1, GM2A, GMPPB, GMPS, GNA11, GNA14, GNAI1, GNAI2, GNAO1, GNAQ, GNB5, GNG10, GNG12, GNG5, GNG8, GNGT2, GNPNAT1, GOT2, GPAM, GPC4, GPER1, GPI, GPR143, GPR160, GPR87, GPRC5A, GPX1, GPX3, GPX5, GPX8, GRAMD1A, GRAMD1B, GRB2, GRB7, GRIA1, GRK2, GRK3, GRK5, GRK7, GRM6, GRM7, GSK3A, GSTK1, GSTM3, GSTP1, GSTT1, GSTZ1, GTF2A2, GTF2F2, GTF2H4, GUK1, GULP1, H1-10, H1-2, H1-4, H2AC14, H2AC6, H2AX, H2BC11, H2BC17, H2BC3, H2BC9, H4C16, HADH, HADHB, HAPLN3, HAS2, HAS3, HBB, HBEGF, HCFC1, HCK, HCLS1, HCRTR2, HDAC10, HDAC11, HDAC2, HDGF, HEG1, HELLS, HELZ2, HES4, HES6, HEXA, HEXB, HIF1A, HIP1, HIP1R, HK1, HK2, HLA-B, HLA-C, HLA-DPA1, HLA-DPB1, HLA-DQA1, HLA-DQB1, HLA-DRA, HLA-DRB4, HMBS, HMGCS1, HMGCS2, HMGN1, HNRNPA3, HNRNPAB, HNRNPDL, HNRNPF, HNRNPU, HOOK2, HOXA10, HOXA13, HOXA3, HOXA5, HOXA9, HOXB2, HOXC5, HPD, HPGD, HRAS, HRC, HRH1, HRH4, HS3ST1, HS3ST2, HS3ST3A1, HS3ST3B1, HSD3B2, HSF1, HSPA1A, HSPA1B, HSPA1L, HSPA2, HSPA4, HSPA8, HSPA9, HSPB1, HSPB8, HSPD1, HSPE1, HSPG2, HSPH1, HTR2B, HTRA1, ID1, ID2, ID3, ID4, IDE, IDH3A, IER3IP1, IFI44, IFIH1, IFIT1, IFITM1, IFITM2, IFNAR2, IFNB1, IFNGR1, IFNGR2, IGF2R, IGFALS, IGFBP3, IKBKG, IL13, IL15, IL19, IL1A, IL1R1, IL1RN, IL22RA1, IL2RB, IL2RG, IL33, IL33R, IL4, IL4R, IL5, IL6, IL6R, IL7R, ILK, INHBC, INMT, INPP5B, INPP5D, INSIG1, INSIG2, INSL4, INTU, IPO9, IQGAP1, IRAK3, IRF7, IRS1, IRS2, ISG15, ISG20, ISYNA1, ITGA2, ITGA3, ITGA5, ITGA6, ITGA7, ITGAV, ITGB1, ITGB2, ITGB3, ITIH2, ITIH5, ITLN1, ITPR2, ITSN2, JADE1, JAG1, JAK2, JPH1, JUN, JUNB, KANK4, KAT6B, KATNAL1, KBTBD11, KCNA7, KCNAB1, KCND3, KCNJ16, KCNK15, KCNK5, KCNN4, KCNQ1, KCNS3, KCTD10, KCTD12, KDELR1, KDM5B, KDR, KIF11, KIF14, KIF18B, KIFC3, KIR2DL4, KITLG, KL, KLF10, KLF4, KLF5, KLF6, KLF9, KLHL2, KLHL24, KLHL30, KLK11, KLK12, KLRC2, KLRC3, KLRK1, KNG1, KNSTRN, KPNA2, KRAS, KRT10, KRT12, KRT17, KRT18, KRT19, KRT20, KRT34, KRT4, KRT7, KRT71, KRT8, KRTAP12-4, KYNU, L2HGDH, LAG3, LAMA2, LAMB3, LAMP2, LARP1B, LBR, LCK, LCN2, LCORL, LDHA, LDHB, LDHD, LGALS1, LGALS3, LHFPL2, LHPP, LIFR, LIN28A, LIPA, LIPC, LMAN2, LMNB1, LMNB2, LOX, LOXL1, LPAR1, LPCAT1, LPL, LPP, LRCH2, LRFN4, LRP8, LRRC10B, LRRC23, LRRC49, LRRN2, LRRN4CL, LSM4, LTB, LTBP2, LTBP3, LTBP4, LUM, LY6H, LYAR, LYN, LYNX1, LYPD4, LYRM7, LYRM9, LYSMD1, LYST, LYZ, MAD2L1, MAFF, MAFG, MAGEA1, MAGED1, MAGED4B, MAGIX, MAK, MAN1B1, MAN2A1, MAP2K1, MAP2K2, MAP2K3, MAP2K6, MAP2K7, MAP3K1, MAP3K6, MAP3K7CL, MAP7D1, MAPK1, MAPK10, MAPK12, MAPK14, MAPK3, MAPK8, MAPK8IP2, MAPK8IP3, MAPK9, MAPKAPK2, MAPKAPK3, MAPKBP1, MAPRE1, MAPRE2, MARCKS, MARCKSL1, MARVELD1, MAT2A, MBL2, MBNL1, MBOAT7, MCM3, MCM4, MCM5, MCM7, MCTP2, MDH1, MDM2, MEAF6, MECOM, MED1, MED12, MEF2C, MEIS1, MEIS2, MEMO1, MEOX1, MESD, MET, MFAP4, MFF, MFGE8, MFNG, MFSD8, MGAT5, MGLL, MICAL2, MICU1, MINDY2, MKI67, MLC1, MLH1, MLLT10, MLLT3, MLPH, MMD, MMP12, MMP2, MMP9, MNAT1, MOBP, MORN1, MOXD1, MPDU1, MPRIP, MPV17L, MPZL1, MRFAP1L1, MRPL15, MRPL54, MRPL9, MRPS12, MS4A1, MS4A7, MSANTD2, MSH3, MSH6, MSRB3, MST1R, MSX1, MT1F, MT3, MTAP, MTARC1, MTCL1, MTERF1, MTHFD2, MTOR, MTSS1, MTUS1, MUC1, MUSK, MUTYH, MVK, MX2, MYB, MYBBP1A, MYCBP2, MYH11, MYH8, MYL2, MYL4, MYL5, MYL6, MYL6B, MYLK, MYO1C, MYO1D, MYO1E, MYO5B, MYO6, MYOC, N4BP1, NABP1, NACC2, NAGA, NANS, NAP1L1, NAPB, NARS2, NAT1, NAV2, NAV3, NBL1, NCAM1, NCAPG, NCAPH, NCBP1, NCBP2, NCKAP1, NCKAP5, NCOR1, NCOR2, NCSTN, NDN, NDRG1, NDRG4, NDUFA13, NDUFA2, NDUFA6, NDUFAF1, NDUFB3, NDUFB5, NDUFC2, NECTIN4, NEFH, NEFM, NEIL2, NEK2, NET1, NETO2, NEU1, NFATC1, NFATC2, NFATC4, NFE2L3, NFIL3, NFKB1, NFKB2, NFKBIA, NFKBIB, NFKBIZ, NGF, NINL, NIPA1, NIPSNAP1, NKAIN1, NKX6-1, NLRP7, NME1, NMRAL1, NOL7, NOTCH1, NOTCH3, NPEPPS, NPL, NPM1, NPR3, NPRL2, NPRL3, NPTX1, NR1H2, NR3C1, NR4A1, NR5A2, NRARP, NRAS, NRCAM, NRG1, NRGN, NRIP1, NRP1, NRP2, NSD2, NSFL1C, NTF3, NTF4, NTRK1, NTRK3, NUCB1, NUCB2, NUP155, NUP210, NUP37, NUP43, NUP50, NUP62, NUP85, OAS1, OGG1, OLFM1, OLFM4, OLR1, OPCML, OR2T12, OR5D14, OR6C76, ORAI3, OSBPL1A, OSBPL5, OTUD5, OTX1, OVOL1, P4HA1, PABPC3, PABPC5, PAFAH1B2, PAK5, PAK6, PAM, PARD3, PARD6A, PARK7, PARM1, PARPBP, PATZ1, PAX2, PBK, PBX3, PC, PCDH10, PCDHB13, PCDHB6, PCDHGA12, PCDHGB7, PCGF5, PCGF6, PCK1, PCM1, PCNA, PCOLCE2, PCTP, PCYOX1, PCYT1B, PCYT2, PDCD5, PDE3B, PDE4D, PDE4DIP, PDGFC, PDGFRB, PDHA1, PDIA6, PDK1, PDLIM3, PDLIM4, PDPK1, PDPR, PDXK, PDZK1IP1, PEA15, PEG3, PER1, PFDN4, PFKL, PFN2, PGAP1, PGK1, PGM2L1, PGRMC2, PHACTR2, PHB2, PHGDH, PIK3C2A, PIK3CB, PIK3CG, PIK3IP1, PIK3R1, PIK3R3, PIM1, PIP4K2B, PIP5K1C, PKLR, PKMYT1, PKP1, PLA2G2A, PLA2G2F, PLA2G5, PLA2G7, PLA2R1, PLAG1, PLAGL1, PLAUR, PLBD1, PLCD3, PLCD4, PLCG1, PLCG2, PLD2, PLEK2, PLEKHA3, PLEKHA6, PLEKHG1, PLEKHH3, PLK1, PLK2, PLK3, PLK4, PLOD2, PLP2, PLTP, PLXDC1, PLXNB1, PM20D2, PMEPA1, PMP22, PMPCA, PNN, PNP, POLA1, POLD2, POLD4, POLE2, POLE3, POLR1D, POLR2H, POLR2L, POLR3K, PON1, PON2, PON3, POT1, POTEB, POU2AF2, POU2F3, POU3F1, POU4F1, POU5F1, POU6F1, PPARA, PPARGC1B, PPEF2, PPFIBP1, PPL, PPP1CA, PPP1CB, PPP1CC, PPP1R12A, PPP1R13B, PPP1R16B, PPP1R8, PPP2CA, PPP2CB, PPP2R1A, PPP2R1B, PPP2R5B, PPP2R5C, PPP2R5D, PPP3CB, PQBP1, PRAF2, PRC1, PRDX2, PRDX6, PREB, PRELID2, PRIM1, PRKACA, PRKACB, PRKAR2A, PRKAR2B, PRKCB, PRKCD, PRKCG, PRKCSH, PRKX, PRLR, PRND, PRNP, PRODH, PROM2, PRPF19, PRPS1L1, PRR3, PRR7, PRRG4, PRSS35, PSAT1, PSD3, PSENEN, PSG4, PSMA1, PSMA2, PSMA5, PSMA8, PSMB1, PSMB3, PSMB5, PSMB8, PSMB9, PSMC2, PSMC3, PSMC5, PSMC6, PSMD1, PSMD2, PSMD3, PSMD4, PSMD5, PSMD7, PSMD8, PSMD9, PSORS1C2, PSRC1, PTEN, PTGER4, PTGES, PTK2, PTK6, PTMA, PTN, PTP4A2, PTPN11, PTPN14, PTPN20, PTPN9, PTPRA, PTPRB, PTPRC, PTPRD, PTPRF, PTPRK, PTPRM, PTPRR, PTS, PTTG1, PURA, PWP1, PXMP4, PXN, PYGB, PZP, QTMAN, RAB27A, RAB29, RAB2A, RAB30, RAB31, RAB34, RAB3B, RAB6A, RABAC1, RAC1, RACK1, RAD1, RAD51B, RAD9A, RAE1, RAET1L, RALGAPA2, RAMP3, RAN, RANBP6, RARA, RARB, RARRES1, RASA1, RASAL1, RASGRF1, RASGRP2, RASGRP3, RASL11B, RB1, RBFA, RBM19, RBMX, RBP4, RBPJ, RBPMS, RC3H1, RCAN1, RCAN2, RCHY1, RCN2, RELA, REM1, RENBP, REPS1, RET, RETNLB, RFC3, RFC4, RFC5, RFX5, RGCC, RGS17, RGS2, RGS3, RGS5, RHOA, RHOC, RICTOR, RIMS1, RIMS3, RIPOR2, RNASE4, RNASEH2B, RNF103, RNF14, RNF182, RNF19A, RNF24, RNF32, RNH1, ROMO1, ROR1, RORC, RPA1, RPA2, RPL10A, RPL11, RPL13A, RPL18, RPL18A, RPL26L1, RPL28, RPL3, RPL36, RPL39, RPL4, RPL7, RPLP2, RPP14, RPP30, RPRM, RPS12, RPS18, RPS2, RPS23, RPS27, RPS27A, RPS3A, RPS4X, RPS6KA1, RPS6KA5, RRAS2, RREB1, RSL24D1, RSRC2, RTN4R, RUNX1, RXRB, RXYLT1, RYBP, RYR1, S100A8, S100A9, SAFB2, SAG, SAMD5, SAP18, SAP30, SAR1A, SAT1, SBK1, SCAMP2, SCAMP3, SCARB1, SCARB2, SCD, SCEL, SCFD2, SCGB3A1, SEC13, SEC24B, SEC61A2, SEC61B, SEC62, SEL1L3, SELE, SELENBP1, SELENOM, SELENOP, SEMA3B, SEMA3C, SEMA3E, SEMA4B, SEMA4D, SEMA5A, SEMA6A, SEMA6C, SEMA7A, SENP2, SERP1, SERPINA3, SERPINA5, SERPINB1, SERPINB2, SERPINE1, SERPINE2, SET, SETD7, SF3B6, SFN, SFXN1, SFXN3, SGCB, SGCE, SGIP1, SGK1, SGO1, SGO2, SH2B1, SH2D3C, SH3BGRL, SHC3, SHMT2, SHROOM3, SHTN1, SIAE, SIAH1, SIAH2, SLC12A2, SLC15A3, SLC16A1, SLC16A3, SLC1A4, SLC20A1, SLC20A2, SLC22A13, SLC24A3, SLC25A11, SLC25A16, SLC25A17, SLC26A2, SLC26A4, SLC26A7, SLC29A1, SLC2A1, SLC2A3, SLC30A2, SLC30A7, SLC31A1, SLC34A1, SLC35A3, SLC35E1, SLC38A1, SLC38A10, SLC38A2, SLC39A12, SLC39A6, SLC3A2, SLC43A3, SLC47A1, SLC50A1, SLC66A2, SLC6A11, SLC6A9, SLC7A11, SLC8A1, SLCO3A1, SLPI, SMARCA2, SMARCA4, SMARCC2, SMARCD3, SMG7, SMPD1, SMPD2, SMPD4, SMS, SNAI2, SNAPC5, SNRNP70, SNRPA1, SNRPD3, SNRPF, SNRPN, SNTB1, SOCS2, SOD1, SORBS2, SORBS3, SORD, SORT1, SOS1, SOX12, SOX7, SP110, SP3, SPAG5, SPAST, SPATA18, SPATA7, SPATA9, SPATS2L, SPC25, SPCS1, SPDEF, SPESP1, SPI1, SPINK1, SPINK2, SPINK7, SPN, SPOCK1, SPP1, SPRED2, SPSB1, SRC, SREBF1, SRF, SRGAP3, SRGN, SRM, SRPRA, SRPX, SRSF1, SRSF6, SRSF7, SRXN1, SS18, SSH2, SSRP1, ST13, ST3GAL3, ST6GALNAC1, ST6GALNAC2, ST6GALNAC5, ST8SIA4, STAG3, STAM, STARD4, STARD5, STARD7, STAT1, STAT3, STAT5A, STAU2, STK4, STMN1, STRBP, STRN3, STX17, STX3, STXBP2, STXBP3, SUGP2, SULT1A1, SUPT3H, SUPT5H, SWAP70, SYCP1, SYK, SYN3, SYNC, SYNCRIP, SYT5, SYT8, SYTL4, TAB2, TACSTD2, TAF6, TAF9, TAGLN2, TAGLN3, TARDBP, TAS2R41, TAT, TAX1BP1, TBC1D22B, TBCEL, TBX21, TCEA1, TCEA2, TCEAL1, TCF12, TCF25, TCF4, TCF7L2, TCP1, TECTA, TEKT5, TET1, TF, TFAP2D, TFAP4, TFDP1, TFDP2, TFF1, TFRC, TGFB1, TGFB2, TGFB3, TGIF1, TGM1, TGM2, THBS1, THOC6, THY1, TIA1, TIAL1, TIAM1, TICAM2, TIFA, TIMM50, TIMM8A, TIMP1, TIMP2, TIMP3, TIRAP, TJP3, TK1, TKT, TLCD3A, TLCD4, TLE1, TLE4, TLK2, TLN1, TLN2, TLX2, TM4SF1, TM4SF5, TM7SF2, TMBIM4, TMED1, TMEFF2, TMEM147, TMEM14B, TMEM176A, TMEM212, TMEM217, TMEM259, TMEM50B, TMEM98, TMT1A, TMX2, TNFAIP2, TNFAIP3, TNFRSF12A, TNFRSF1A, TNFRSF1B, TNFRSF4, TNFRSF8, TNFRSF9, TNFSF10, TNNC2, TNNT1, TNS1, TNS3, TOMM5, TOP2A, TOP2B, TOPBP1, TOX4, TP53, TP53INP1, TPBG, TPM1, TPM2, TPPP3, TPRG1L, TPSB2, TPT1, TPX2, TRA2B, TRADD, TRAF1, TRAF3, TRAF4, TRAF5, TRAF6, TRAM1, TRIB2, TRIB3, TRIM13, TRIM21, TRIM22, TRIM24, TRIM25, TRIM37, TRIM46, TRIM9, TRIML1, TRIO, TRIR, TRPM4, TRPS1, TRPV2, TRPV6, TSC1, TSC22D1, TSC22D2, TSEN15, TSHB, TSHZ3, TSLIG3B, TSPAN32, TSPAN4, TTLL4, TTYH2, TUBA1B, TUBAL3, TUBB4B, TUBD1, TUFT1, TUT4, TVP23B, TXNIP, TYMP, TYMS, TYR, TYRO3, TYROBP, UBA1, UBA52, UBC, UBD, UBE2C, UBE2J1, UBE2L6, UBE2T, UBE2U, UCHL1, UCP2, UGCG, UGGT2, UGT1A7, UGT2A3, UGT8, UHMK1, ULK2, ULK3, UNC119B, UQCRB, UQCRQ, USB1, USE1, USF2, USP18, USP26, USP34, UST, UTP4, UTS2, VAMP5, VANGL1, VAT1, VAV3, VCAM1, VCAN, VDAC1, VDAC3, VEGFA, VEGFD, VLDLR, VPS28, VRK3, VSNL1, VTI1A, VTN, WASL, WDR19, WDR33, WDR45, WDR53, WIF1, WIPF1, WIPI1, WNT10B, WNT11, WNT3, WNT5B, WNT8B, WNT9A, WSB1, WT1, WWC1, XBP1, XK, XPA, XPC, XPNPEP1, XRCC5, YEATS2, YES1, YKT6, YTHDF3, YWHAQ, ZBP1, ZBTB10, ZBTB12, ZBTB14, ZBTB16, ZBTB26, ZC3H12C, ZFAND6, ZFP42, ZFP57, ZFP90, ZFPM2, ZMYND11, ZNF141, ZNF146, ZNF195, ZNF275, ZNF436, ZNF469, ZNF512, ZNF521, ZNF582, ZNF638, ZNF677, ZNF706, ZNF717, ZNF750, ZNF814, ZNRF3
